Source: Rummagene, which extracts columns of genes from supplementary tables. Genes are given as human symbols even where the study used another organism, and not in the table's order.

Genes (6): TNF, CRP, IL6, LBP, FABP2, CXCL10
Column: msphere.00384-26-s0001.pdf-0-Unnamed_0

Paper: PMC13711783
